Gene lists read by software from the paper's tables and supplementary files (Rummagene). Names were converted to human gene symbols, whatever the organism studied; row order is not kept.

Genes (246): ABCC1, ABCC2, ABHD4, ACTR3B, ADAMTS12, ADD2, AK5, AKAP11, AKR1B1, AKR1B10, AKR1C1, AKR1C2, AKR1C3, ALDH3A1, ALDH3A2, ALDOA, AMBP, ANAPC1, AQP11, AR, ASAP1, BAG2, BEND6, BLVRB, BTBD7, BTD, CA12, CAPRIN1, CAT, CAV2, CBS, CCDC77, CCN2, CCND3, CCNL2, CDC42BPA, CDK5RAP2, CEBPA, CEBPZ, CEP20, CEP85, CES1, CFAP73, CLN8, CNBP, CNP, CPLX2, CYB5A, CYB5R4, CYP4F11, CYP4F2, CYP4F3, DCDC1, DCLK2, DIPK1A, DIS3L, DLG1, DLG5, DNA2, DOCK10, DSCC1, DST, DTD2, EGLN3, EIF2S3, EMP2, EP400, EPHX1, ERGIC2, ERMP1, F2RL2, FANCM, FASN, FBXO30, FBXW10B, FECH, FERMT1, FHIP2A, FLNB, FTH1, FTL, FTMT, FZD7, GCLC, GCLM, GCNT3, GLA, GPC1, GPX2, GSR, GTF2A1, HGD, HJURP, HMOX1, HNRNPD, HRG, HSBP1, HSPH1, HTATIP2, IL6ST, IMPA2, ISCA1, JAKMIP3, KCNE4, KEAP1, KIF14, KLHL21, KPNB1, LBR, LRP12, LRP6, LRP8, LRRC28, LRRC58, LRRC8B, LRRC8D, MACIR, MAFG, MAGEB2, MAP2, MAPK8, MASTL, MBOAT4, MCM10, MDH2, ME1, MEGF9, MELTF, MEMO1, METTL21A, MGST1, MMS22L, MRO, MSN, NAMPT, NCAPD3, NCF2, NDUFAF4, NEDD4, NEIL3, NGLY1, NIBAN2, NINJ2, NLN, NPR3, NPRL3, NQO1, NQO2, NR0B1, NRCAM, NSMAF, NUMBL, NUP153, NXPE3, OR10H3, OSGIN1, OSGIN2, P2RY6, PABPC3, PATJ, PDCL, PFKP, PFN2, PGD, PIR, POLE, PPCDC, PPIF, PRDX1, PRMT2IP, PSMB5, PTDSS1, PTGES3, PTGR1, PTH2R, PTPRD, PWP1, PYCR1, RAB10, RAP1GAP, RBBP8, RFC5, RNF115, RNF213, RPS6KA5, SACK1C, SEL1L3, SFN, SFXN5, SHTN1, SIK1, SIX3, SLC1A2, SLC1A5, SLC38A6, SLC48A1, SLC5A11, SLC6A6, SLC7A11, SLITRK4, SLTM, SNTG1, SPIN4, SPP1, SPSB1, SQSTM1, SRBD1, SRXN1, SSB, SSH1, ST8SIA2, STOX2, TALDO1, TBC1D14, TBC1D8, TBXAS1, TCFL5, TKT, TLR6, TM4SF20, TMEM18, TMTC3, TNPO1, TOB1, TPD52L1, TPI1, TRIM52, TSKU, TXN, TXNRD1, UBR4, UCHL1, UCN3, UGDH, UGT1A6, UNKL, UXS1, VCP, VSIG1, WASF3, ZBTB41, ZMYM3, ZNF273, ZNF280C, ZNF718, ZSWIM6
Column: aging-11-102590-s001..docx-0-ABCB6
Caption: genes (Supplementary Figure 3). The complete list of overlapping genes can be found in **Supplementary Table 4**

Genes (142): ADRM1, AHCYL1, AKR1B10, ALDOA, AMBP, ANO6, ARF3, ASH1L, B9D1, BCL2L13, BRD2, BTBD10, CAPN2, CDC5L, CDK12, CDV3, CLCF1, CLDN2, CLPB, CLTC, CNP, COQ9, COX11, CREB5, CREBZF, CTNNA3, CYP4F11, CYP4F3, DCDC1, DCLRE1A, DENR, DLD, DNAJC27, EGLN3, EIF4A3, EIF5, ERCC6L2, ERGIC2, F2RL2, FAM219A, FECH, GALE, GCLM, GCNT3, GLA, GNAL, GOT2, GPX2, GSR, GTF2A1, HEXA, HNRNPH3, HSBP1, HSPH1, HTATIP2, IKBKG, INTS4, KCNMB3, KEAP1, KLC1, LAMC1, LBR, LGALS8, LGR6, LMO2, MAFG, MAPK8, MCM4, ME1, MECOM, MFSD11, MINDY3, MKLN1, MLLT11, MPI, MRPS17, MSANTD3, MTMR2, NDUFA1, NDUFAF4, NEK3, NGLY1, NIBAN2, NQO1, NRDC, NSUN4, NUMBL, OR10H3, OR2G6, OR52J3, OSER1, OSGIN1, P2RY6, PCDHA10, PDE4D, POLE, PPCDC, PPP1R15A, PPP4R3B, PRDX1, PRMT1, PSMB5, PSMD5, PSPN, PTGES3, PTPN23, PTPN4, PUF60, QRICH1, RBM39, RFC5, RFFL, RFLNA, RNF167, RPS11, SHC1, SKA3, SLC7A11, SLTM, SNRPG, SNX5, SPDYA, SPP1, SQSTM1, SRXN1, STYXL1, SUPT5H, TLR6, TMEM107, TMEM18, TMEM59, TMEM79, TNFSF9, TXN, VMP1, WDR81, WDR83, ZBTB20, ZMYM3, ZNF217, ZNF3, ZZZ3
Column: aging-11-102590-s002..docx-0-Gene_Name
Caption: we shortlisted genes that bound at the promoter TSS region of the NRF2 TFBS (**Supplementary Table 3**)

Paper: PMC6949066
